Paper: PMC11785356
Gene lists read by software from the paper's tables and supplementary files (Rummagene). Names were converted to human gene symbols, whatever the organism studied; row order is not kept.

Column: NIHMS2038994-supplement-3.xlsx-Gene_signature_List-Figure_4B_Human_Datasets_CD8
Genes (55): GCLM RARA GABARAPL1 GSTM3 BACH2 SYPL1 MCUB HMGA1 TGFBR3 LMNA IL7R PXN C1orf21 ANKH KDSR AP1S2 RPS29 ANTXR2 NSG1 TSPAN2 PERP AUTS2 MARCKSL1 GPR132 BMI1 RPS10 EEF1G OGDH CCR7 MBP RPS27 ANXA2 TRMT6 RPL36A S1PR4 VIM CRIP2 CD300A FTH1 GPR183 S1PR1 PRKCI KLF3 LYAR ITGA5 EMP3 BNIP3 TES P2RY8 PCSK1N EPHA4 TCF7 ANXA1 CAMK1D S100A10

Column: NIHMS2038994-supplement-3.xlsx-Gene_signature_List-Unnamed_14
Genes (37): IFIT2 LGALS3 EEIG1 TRMO GLUL AIM2 GYG1 P2RY8 TNFSF14 ANXA1 CD300A AOAH TCF7 EPHA4 HLA-DQA2 IL7R S100A10 GPR171 MATK C1orf21 SATB1 ANTXR2 FRMD4B SAMD3 S1PR1 MBP TSPAN2 PERP GPR183 CMTM7 AUTS2 PIK3R1 GZMM ANXA2 MCUB ITGA5 DKK3

Column: NIHMS2038994-supplement-3.xlsx-Gene_signature_List-Unnamed_15
Genes (92): TXNIP CD55 RGS16 RASD1 JUNB NR4A1 TOB1 HEXIM1 EIF4A2 ARRDC2 SLC2A3 ATF4 RASGEF1B RSRC2 JUN IER2 IFNG IER3 HSPA1B RSRP1 NFKBIA PPP1R15A HSPA1A DUSP1 NFKBIZ SC5D MRPL18 FOS IFRD1 FAM53C HSPA2 CITED2 ATM ZFAND2A DEDD2 SERPINH1 ZNF10 CSKMT ARRDC3 ZC3H12A AREG CCNL1 CD69 LRIF1 SERTAD1 SOCS3 CSRNP1 SELL DNAJA1 RBKS GADD45G NR4A3 SESN2 H2AX TIPARP KLF10 MAFF PIM2 INTS6 NR4A2 MYC CHMP1B FOSB CCL4L2 TNF KLF6 ZFP36L1 ID1 CCL4 NFKBID EGR1 CD83 TSC22D2 DNAJB1 DDIT3 SGK1 ATF3 GADD45B PPP1R10 ID2 LEF1 MYLIP SCML1 DNAJB4 BAG3 SRSF7 CLK1 KLF2 BTG2 DDIT4 PRMT9 HSPA6

Column: NIHMS2038994-supplement-3.xlsx-Gene_signature_List-Unnamed_16
Genes (98): DNAJB1 CMC1 TIAM1 FXYD6 TOX2 BCAT1 RASSF4 HLA-DMA CD200 BAG3 HSPA1B HSPH1 VCAM1 ARMH1 ZFAND2A LHFPL6 RGS2 XCL2 SESN3 FAM3C SIT1 MRPL18 GGT1 ICAM1 CRTAM HSPB1 CD70 SEMA4A CCL4L2 ENC1 NR4A2 GK CXCL13 FXYD2 NINJ2 INPP5F HLA-DPB1 CCDC141 SLK APP CD82 HLA-DPA1 NMB FABP5 BEX3 AIF1 HIPK2 TOX MAL HSPA6 BTN2A2 MS4A6A CHN1 HSPE1 HLA-DQA1 HLA-DMB PMCH DEDD2 TNFSF4 PHF6 ATF3 MAGEH1 DNAJA1 CCDC6 CORO1B LANCL2 PIKFYVE PON2 PRRG4 HLA-DRA GEM DNAJB4 INPP1 HSPA1A GNG4 DRAM1 GADD45G ELAPOR1 XCL1 CAV1 AFAP1L2 CD74 ETV1 CD80 HSPD1 CDKN2C LMCD1 MYL6B GRAMD1A TSHZ2 HLA-DRB1 BMERB1 LPL BLVRA MDFIC ANKRD10 FAAH2 SERPINH1

Column: NIHMS2038994-supplement-3.xlsx-Gene_signature_List-Unnamed_17
Genes (100): KIF11 MKI67 LIG1 CENPM H2AC12 SGO1 AURKB ASF1B PRC1 CENPN PHGDH NDC80 UBE2T CKS1B PKMYT1 MCM10 MELK MYBL2 SKA3 DEPDC1B TPX2 KIF2C RRM2 KIF23 FANCI NCAPH MASTL CENPU FOXM1 DTL UHRF1 CDCA2 CDC45 SHCBP1 CLSPN BRCA2 RNASEH2A MCM2 H1-3 NUF2 CENPW TIMELESS MAD2L1 SMC2 TYMS DIAPH3 RAD51AP1 H1-5 NRM H3C8 UBE2C CDC20 TCF19 H3C2 GTSE1 PCLAF CENPA CDK1 RAD54L CDC6 DLGAP5 FAM111B CCNA2 SKA1 KNL1 GINS2 H2AC17 ESCO2 TROAP CDCA8 ZWINT CENPE CDKN3 CDT1 KIF15 CENPH BUB1 ARHGAP11A ECT2 KIFC1 E2F1 CCNB2 ASPM CCDC34 CKAP2L STMN1 TK1 APOBEC3B DHFR NCAPG TOP2A ATAD5 NCAPG2 CDCA3 BIRC5 GGH ORC6 TUBB CDCA5 ANLN

Column: NIHMS2038994-supplement-3.xlsx-Gene_signature_List-Unnamed_18
Genes (98): ACP5 CMPK2 TYMP CHST12 TNFRSF18 ZBTB38 ZBTB32 IFIT1 MTSS1 PDCD1 NBL1 PTMS SPATS2L BATF KIR2DL4 DUSP5 IGFLR1 ABHD6 KLRC1 SNAP47 DUSP16 HELZ2 HAVCR2 LAG3 AFAP1L2 RIN3 TNFSF4 MYO1E CSF1 ZBP1 PLAAT4 RSAD2 CARD16 ADGRG1 CTSW ATP8B4 GZMH FASLG RAB27A ZBED2 PLSCR1 CD27 CD7 AHI1 CTLA4 ABI3 PLPP1 CARS1 PACSIN2 TNS3 CD38 CD200R1 AGPAT2 SYTL2 RDH10 SLA2 NAP1L4 CHPF CD63 HMOX1 HOPX UBE2F SLC2A8 ABCB1 SLC27A2 MPST CCL5 ACOT9 TMEM9 MCM5 LSP1 POLR1E KRT86 AKAP5 GOLIM4 CADM1 CXCR6 SYNGR2 SLC1A4 OAS3 GALNT2 NKG7 GIMAP6 ITGAE TNFSF10 ENTPD1 CLIC3 CTSB RALA CASP1 PRF1 GZMB USP18 DNPH1 LAYN PLEKHF1 OAS1 VCAM1

Column: NIHMS2038994-supplement-3.xlsx-Gene_signature_List-Unnamed_20
Genes (100): TSC22D2 DNAJB9 BIRC3 EGR1 PBX4 PLK3 CDKN1A CRYBG1 PRNP NR4A2 TSPYL2 DCTN6 IDI1 GTF2B RORA CDK17 IFRD1 PDE4B RGPD6 GPCPD1 ZNF683 RALGAPA1 VPS37B SLC2A3 S1PR1 NR4A3 TIPARP GADD45B USP36 BCL6 CCR7 ZC3H12A CREM JMJD6 REL FOSL2 NFE2L2 PRMT9 KDM6B NEU1 GLUL MPZL3 MYADM PIK3R1 CSRNP1 NR4A1 TAF13 INSIG1 OAT SIK1 SELL GPR183 DDX21 BCAS2 TCF7 ELL2 LMNA AMD1 SKIL TUBB4B HECA NDEL1 PER1 YPEL5 EIF4A3 DENND4A SORL1 BTG2 MGAT4A IL7R RGCC HSPH1 CHMP1B GPR132 ZNF331 SERTAD1 RASGEF1B ATP2B1 FAM177A1 SELENOK DNAJA1 CDC42EP3 LTB S100A10 SC5D CD55 PPP1R15B POLR3E ANXA1 P2RY8 IQCN MXD1 PAF1 SLC7A5 TUBA4A SOD2 TNF RNF125 RASA3 CHD1

Column: NIHMS2038994-supplement-3.xlsx-Gene_signature_List-Unnamed_21
Genes (26): A2M IL7R TXNIP GPR183 TC2N SELL KLRG1 LTB GRAP2 ATM GIMAP5 MGAT4A EPB41 CCR7 GIMAP2 S1PR1 IL16 TCF7 ADD3 PXN TNFAIP8 FLT3LG SORL1 NOL4L RIPOR2 PLAC8

Column: NIHMS2038994-supplement-3.xlsx-Gene_signature_List-Unnamed_22
Genes (35): IL6ST RGPD5 TGIF1 TSPYL2 ZNF331 CNOT6L PDE4D ETS1 GABARAPL1 RGPD6 FAM177A1 IPCEF1 PER1 FKBP5 CXCL13 IQGAP2 PNRC1 PFKFB3 CEMIP2 DUSP4 CREM DTHD1 ZFP36L2 CTLA4 ELL2 RNF19A NAB1 TMEM39A SLC7A5 TTN RANBP2 NR4A3 CRYBG1 DCTN6 SMAP2

Column: NIHMS2038994-supplement-3.xlsx-Gene_signature_List-Unnamed_23
Genes (99): MYO7A PMAIP1 ENTPD1 HSPB1 DUSP4 RAB27A MCTP2 IGFLR1 SAMSN1 UBE2F GZMB METRNL PDCD1 MTSS1 ZFAND2A TBC1D4 CXCR6 AHSA1 RHBDD2 FKBP4 RANGAP1 ETV1 ADGRG1 NEU1 GOLIM4 DDX3Y HAVCR2 ITPRIP CADM1 DEDD2 HSPD1 RALA KIR2DL4 CNIH1 KLRC2 SYT11 NDFIP2 CRTAM FCRL3 DNAJA4 FAM3C CTLA4 CACYBP IRAG2 WHRN TNFRSF9 PHLDA1 TP53INP1 GALNT2 BHLHE40 CHORDC1 BICDL1 ACP5 HSPA4 CXCL13 CCDC141 BANP CDK6 CD82 BTG3 TNIP3 PDE3B CD2BP2 SNAP47 TGIF1 SEC14L1 LAYN IRF4 AHI1 SYNGR2 TNFRSF18 PELI1 ZBTB1 TRPS1 VCAM1 HSPA1B AFAP1L2 ICOS RGS2 HSPA1A TNFSF9 HSPH1 BATF NUSAP1 NFAT5 STIP1 GEM PAM SLC7A5 RDH10 BPGM DUSP10 APLP2 NAB1 CREM NAMPT SEMA4A PON2 ARID5B

Column: NIHMS2038994-supplement-3.xlsx-Gene_signature_List-Unnamed_24
Genes (98): PYCARD TMEM140 CXCR3 HLA-DQB1 S100PBP FUT8 ADORA2A UBASH3A DGLUCY TIGIT GIMAP2 RGS3 SH2D3C CCL4L2 STAT1 CSK DDX60 OAS3 DTX3L PTPN6 DAXX IFNG IFI6 CCL3 GBP5 PRF1 GBP4 SNAP47 TOX ARPC5L RHOC RAB37 PARP9 CHST12 CYTH4 OAS2 SIRPG CD27 CTSC RPS6KA1 ZBP1 PSMB10 GIMAP7 SLFN5 SASH3 RNASET2 FASLG CD84 ACP5 PPP1R18 GIMAP4 CTSS GIMAP5 CD38 PLSCR1 SAMD9L VAMP5 GZMA ABI3 IKZF3 HLA-DRA PHF11 EPSTI1 SEL1L3 SLAMF6 BST2 LGALS9 PCED1B XAF1 GBP1 HAVCR2 GYG1 MX1 F2R CD63 CXCR6 PVRIG SIT1 TRAFD1 IFI44L CCR5 PARP10 GIMAP6 PDCD1 BCAS4 RBCK1 STAT2 IDH2 LAG3 UBE2L6 GPR174 SNX20 WARS1 IRF2 SLAMF7 APOBEC3D DENND2D IFI35

Column: NIHMS2038994-supplement-3.xlsx-Gene_signature_List-Unnamed_25
Genes (100): CENPN FBXO5 DHFR CDCA3 CDCA8 RFC4 CENPE CENPU KIF23 MCM2 TYMS BUB1 CDK1 CKAP2L CLSPN RFC5 BRCA1 TCF19 MCM4 FEN1 KIF18B TPX2 ATAD5 TROAP DLGAP5 CKS1B NUDT1 CENPH CDC20 RACGAP1 KIF11 PAICS HJURP DTL CDCA7 SPC24 HMGB3 TOP2A RAD51AP1 STMN1 MAD2L1 CHEK1 PLK1 DYNC2I2 ASPM NCAPG UBE2C PKMYT1 ORC6 SMC2 CDC45 BRCA2 SHCBP1 CENPW GGH KNL1 MKI67 TIMELESS POLD1 FANCI CDKN3 CCNA2 AURKB CHTF18 CDCA7L CENPM APOBEC3B CCNF ZWINT NUF2 CENPF KIF2C NCAPG2 CCNB1 ASF1B ESCO2 SPC25 TK1 ACOT7 RNASEH2A WDR76 GINS2 LRR1 ANLN KIFC1 PCLAF SPAG5 SNRNP25 MELK CDCA5 BIRC5 KNTC1 RAD51 BUB1B UBE2T PRC1 NCAPH RRM2 CCNB2 HIRIP3

Column: NIHMS2038994-supplement-3.xlsx-Gene_signature_List-Figure_5C_Human_Datasets_CD4
Genes (70): CCL5 PGM2L1 GLIPR1 SH2D1A JUN ZFAND2A HSPA1B PIM1 CD69 SESN3 ID3 GPR183 TSC22D3 FOS CCDC50 NMB SRSF7 CTSC UPP1 ZC3H12A ZFP36 CD55 ARL4C KLF6 CLEC2B ANXA1 TOX VPS37B FABP5 NCOA7 DUSP1 TNFAIP3 ITM2A CXCL13 TSHZ2 CD200 CLK1 TNFSF8 GYPC RUNX3 CNIH1 ELAPOR1 PDCD1 IL10RA PPP1R15A GEM NFKBIA IER2 MAGEH1 NPDC1 EMP3 NR3C1 FKBP5 ELMO1 RIC8A CST7 GNG4 FAAH2 SYTL3 CMSS1 GRAMD1A HSPA1A PHLDA1 GADD45B FOSB IGFBP4 GK IL32 BTLA DNAJB1

Column: NIHMS2038994-supplement-3.xlsx-Gene_signature_List-Unnamed_28
Genes (114): SPN AMD1 CD63 SLA2 GZMA SLC1A4 NFKBIA KIAA0319L NKG7 CD55 ZFP36L1 DNAJB1 AHI1 IFITM2 ZFP36 DNAJA1 GPR183 CD59 CXCL13 PRF1 GZMK CCL5 SELL RGCC IER2 LAG3 BTG2 CD27 HMGA1 IFITM3 CHD2 CD4 HAVCR2 HMOX1 DUSP1 CDK2AP2 CDKN1A ANXA1 CHST12 RARA FOXP1 PTGER4 TSC22D3 HSPA1A UBE2E3 IGFLR1 PIM1 SERTAD1 NFKBIZ PLK3 SLC27A2 RALA ELAPOR1 H1-2 RDH10 APOBEC3C ANXA5 CSRNP1 SLC2A3 ADGRG1 IFRD1 PTMS PPP1R15A LSP1 JUNB RORA KLF6 APOBEC3G CADM1 TUBB4B REL PDCD1 CARHSP1 HSPA1B CLDND1 CCNL1 JUN ID3 CXCR6 GADD45B GDE1 GGA2 HSPA8 FOS MAF NCDN RHBDF2 FOSB PAM TAGAP APLP2 RAB27A PDE3B CCL4 GNLY CD69 ZC3H12A CTSB PLAAT4 LTB COTL1 HDLBP JMJD1C CD247 ZFAND2A CCR7 CLK1 KDM6B IL7R GLIPR1 CST7 NR4A2 CTSW MBP

Column: NIHMS2038994-supplement-3.xlsx-Gene_signature_List-Unnamed_29
Genes (302): NR4A2 NUDT1 ASPM CENPF ETFB H1-4 PTTG1 CENPU HSD17B10 TMEM106C H2AZ2 CLSPN AP2S1 TSTD1 IL7R GAPDH APOBEC3C PKMYT1 GGH COX8A H1-10 PFKL SLC2A3 ANXA5 RANBP1 KIFC1 HMGB3 PPIA MTHFD2 BANF1 RNASEH2A MKI67 VPS29 PRDX2 HIRIP3 DDB2 H2AZ1 UQCC2 SMC1A CKAP2 MZT2B CDC25B ANP32E HLA-DMA NDUFB3 TMEM14A TOP2A SAE1 PNKD PSME1 GMFG HINT2 ZBTB32 HMGB1 HADH LSP1 NUCKS1 FABP5 TPI1 PTMS BIRC5 STMN1 TUBB SNRPA EIF4EBP1 MACROH2A1 GSDMD TMEM14C TESC CDK4 COX5A ATAD2 CARHSP1 TACC3 PFN1 MT1E CEP57 CD69 HLA-DPA1 DECR1 UBE2C CKS1B MCM5 PRDX3 JUNB GADD45B ORC6 BTG2 FOS ANXA1 CKAP2L MARCKSL1 HLA-DQA1 RPA1 NENF MCM6 TOX2 GPAA1 LGALS1 NUSAP1 GSS UQCRQ CAPZB SMC2 PKM CORO1B H1-2 CDKN3 MZT1 GSTP1 MAD2L2 CENPW DUSP1 SIVA1 ZFP36 BTG1 MCRIP1 UBE2T MT-ND3 TXN2 PCNA GPS1 DNAJC9 ACTB H1-5 ANAPC11 PAFAH1B3 GABARAPL1 HMGB2 TALDO1 LSM5 DCTN3 TK1 EIF4A2 NRM MYBL2 CAPG PDIA6 ACTG1 DYNC2I2 LSM3 BOLA3 ATP5MC3 FIBP ATP5MC1 LMNB2 SCP2 POLD2 AKR7A2 LCP1 PHF19 SMC4 HLA-DPB1 H4C3 NCAPH2 CXCL13 MZT2A MCM2 RPA3 LSM2 PRNP PSMB10 H1-3 CSRNP1 ZFP36L1 MRPS11 NCAPH CD151 ANP32B HLA-DRB5 IFT25 TYMS IVNS1ABP CBX5 RBBP8 CCNL1 NABP2 EZH2 YEATS4 ZCRB1 YIF1B CD38 COMMD4 NUCB2 SNRNP25 PHPT1 DHFR SMC3 COTL1 TCF19 CDCA5 MRPS16 POLR3K PNRC1 LMNB1 MRPL11 CDT1 AKR1B1 SMS ZDHHC12 PARK7 SSRP1 CENPM MCM3 MT2A ANAPC15 RNASEH2C TMPO TPGS2 NUDT21 PPP1CA MAD2L1 CENPN LIG1 RAC2 ZWINT DEK PSME2 DUT NAA38 HMGN1 MRPL37 AKR1A1 ACAT2 CKLF IDH2 ANXA6 GINS2 PSMC3 TPX2 CBX3 MT-ND2 CD74 GPR183 HPRT1 DTYMK RFC2 RNASEH2B GUSB CDC45 TMEM256 STOML2 CALM3 C12orf75 MCM4 FDPS CDCA4 ENO1 HMGN2 EBP ASF1B MT1F CKS2 HLA-DRB1 GGCT WDR54 TUBA1B DPM2 PPP1R15A CDK1 RUVBL2 HLA-DRA CENPX HLA-DQB1 KIF22 LIME1 CFL1 DCTPP1 NDUFB7 FAM111A BLOC1S1 SPATS2L ATP5PF SUZ12 FEN1 SHMT2 SKA2 KLF6 BCL2L12 DNMT1 CCDC50 LSM4 CDKN2A SLC25A5 UHRF1 TSPYL2 NDUFS8 ACOT7 DDX5 GMNN CORO1A SNRPC IFI27L2 PPIH MYL6B ZFP36L2 RRM1 PSMB3 MCM7 HMGN3 PSMB9 EXOSC8

Column: NIHMS2038994-supplement-3.xlsx-Gene_signature_List-Unnamed_31
Genes (107): ACP5 CD4 LYAR DUSP1 SRPK2 RPL27A HMOX1 DUSP4 IFNG MAL ADI1 NMB VPS25 ADGRG1 MAF LGALS1 STING1 GALM ENTPD1 CCDC50 GSTP1 CTSC ITM2C CXCL13 PCED1B PTMS PDCD1 BATF NKG7 FOXP1 PLP2 AHI1 SLA ANXA2 JUN CD44 LDHA CAST RPL36A RILPL2 GABARAPL1 CDC42EP3 IL7R ZFP36 CARHSP1 ARL4C ANXA1 CCDC167 CD52 DDIT4 ITGAL UPP1 ARL3 CTSB RGCC TNFRSF18 ORMDL3 FAM162A BST2 HNRNPLL TOX TAGLN2 VIM BACC1 CD8A XBP1 EEIG1 PPM1G ELMO1 CD69 R3HDM4 CCNDBP1 PPT1 TTC39C S100A10 MYL6B CD8B KLF2 HLA-DPA1 LIMS1 SH2D1A ZFP36L2 SMC3 ABLIM1 MCUB MIS18BP1 EPS15 TRAF3IP3 TIGIT PIM2 IMPDH2 ZYX CCL5 CXCR6 EMP3 TNFAIP3 YPEL2 SECISBP2L ETV7 NAP1L4 IER2 CORO1B MGAT4A IGFLR1 CD82 LAG3 LBH
